Paper: PMC11510249
Source: Rummagene, which extracts columns of genes from supplementary tables. Genes are given as human symbols even where the study used another organism, and not in the table's order.

Column: pharmaceutics-16-01242.nxml-Table_2-Formulation
Genes (6): ATP5PF F2 F3 F5 F7 F8
